Paper: PMC12401792
Gene lists read by software from the paper's tables and supplementary files (Rummagene). Names were converted to human gene symbols, whatever the organism studied; row order is not kept.

Column: 12672_2025_3460_MOESM1_ESM.docx-1-GeneSymbol
Genes (5): CANX, PSMB7, HLA-DMB, PSMB6, HLA-DPB1
